Paper: PMC11322550
Source: Rummagene, which extracts columns of genes from supplementary tables. Genes are given as human symbols even where the study used another organism, and not in the table's order.

Column: 41419_2024_6975_MOESM1_ESM.docx-0-Gene_name
Genes (11): VIM, ALDH1A1, H2AC25, ZEB1, CDH2, GAPDH, CDH1, NAP1L2, H3C4, TWIST1, COL4A1
